Gene lists read by software from the paper's tables and supplementary files (Rummagene). Names were converted to human gene symbols, whatever the organism studied; row order is not kept.

Genes (5): IL4 IL10 IL5 IL9 IL13
Column: v1.xml-Table_I-Gene

Paper: PMC7672653
